Source: Rummagene, which extracts columns of genes from supplementary tables. Genes are given as human symbols even where the study used another organism, and not in the table's order.

Genes (36): ACAT2, ANXA5, ATP7B, AURKA, CBX1, CDKN1A, EIF3I, EIF4A2, FN1, HMGA2, HMGB1, HMGCS1, HSP90AA1, HSPA9, IVNS1ABP, KRT18, KRT8, LAMB1, LDHB, LRP2, MCM3, NAP1L4, NDUFV1, NME1, NME2, NUTF2, ODC1, PAICS, PALM2AKAP2, SLC2A3, SMS, SOCS2, SON, TAGLN, TOP2A, TRIP6
Column: 1471-2105-7-241-S11.txt--LLid
Caption: therefore only detail here the results obtained for the down-regulated cluster (Down cluster). See **Additional file 11**  Additional File 11LocusLink IDs, symbols, aliases and names of the down regulated genes  Click here for file

Genes (12): ANXA5, ATP7B, CDKN1A, HMGA2, HMGB1, HMGCS1, HSP90AA1, HSPA9, PALM2AKAP2, SLC2A3, SON, TOP2A
Column: 1471-2105-7-241-S11.txt--Symbol

Paper: PMC1482722
